Paper: PMC7894049
Source: Rummagene, which extracts columns of genes from supplementary tables. Genes are given as human symbols even where the study used another organism, and not in the table's order.

Column: fphys-12-601952.nxml--Gene_symbol
Caption: significance. The areas under the curve (AUCs) of most crucial genes were above 0.90 (**Table 3**)  AUC for crucial genesNCF2IQGAP2CD86LIPAPILRALCP1HAVCR2SYKHLA-DMBARRB2
Genes (10): ARRB2, CD86, HAVCR2, HLA-DMB, IQGAP2, LCP1, LIPA, NCF2, PILRA, SYK

Column: Table_6.XLSX-Sheet1-Table_S6_Genes_in_DEG_co-expression_network_of_validation_set
Caption: in the DEG co-expression network of GSE43292 and were successfully validated (Figure 7 and **Supplementary Table S6**)  Genes in DEG co-expression network of validation set  Click here for additional data file
Genes (1149): AADAT, ABCA1, ABCB5, ABCC9, ACADL, ACAN, ACKR4, ACP2, ACP5, ACSL5, ACSS3, ACTC1, ACTG2, ACTN2, ADA2, ADAM28, ADAM8, ADAMDEC1, ADAMTS1, ADAMTSL3, ADAP2, ADCY5, ADCY7, ADCY9, ADGRA3, ADGRE2, ADGRL3, ADGRL4, ADM, ADRA1B, AIF1, AIM2, AK5, AKAP1, AKAP5, AKAP6, AKT3, AKTIP, ALDH1B1, ALOX5, ALOX5AP, AMIGO2, AMPD1, AMPD3, AMPH, ANGPT1, ANGPTL1, ANK3, ANKRD6, ANKS1B, ANO1, ANO5, ANPEP, ANXA3, AOAH, AOC3, AP1B1, APBB1IP, APOB, APOBR, APOC1, APOE, APOOL, AQP9, AR, ARAP2, ARHGAP15, ARHGAP18, ARHGAP25, ARHGAP30, ARHGAP4, ARHGEF25, ARHGEF26, ARHGEF28, ARHGEF9, ARL4C, ARMH4, ARRB1, ARRB2, ARRDC4, ARSJ, ASAP1, ASPN, ATOH8, ATP11A, ATP1A2, ATP2B1, ATP6V0D2, ATP6V1A, ATP8B1, ATP8B4, ATP9A, ATRNL1, B3GNT5, BAG2, BAMBI, BARD1, BCAT1, BCL2A1, BEND5, BEX5, BIN2, BIRC3, BLNK, BMP2K, BMPR1A, BMPR1B, BTC, BTG2, BTK, BUB1, C12orf75, C14orf132, C1QA, C1QB, C1QC, C1QTNF7, C1orf162, C2, C3AR1, C5AR1, C8orf34, CA2, CA5B, CAB39L, CACNB2, CALD1, CALHM5, CAMK2G, CAP2, CAPG, CARD16, CARMIL1, CASP1, CASP12, CASQ2, CATSPERB, CAV1, CAV2, CC2D2A, CCDC190, CCDC3, CCDC88C, CCL18, CCL19, CCL2, CCL21, CCL3, CCL3L3, CCL4L1, CCL8, CCR1, CCR2, CCRL2, CD14, CD163, CD163L1, CD180, CD1C, CD200R1, CD209, CD22, CD28, CD300A, CD300C, CD300LB, CD33, CD36, CD37, CD38, CD3G, CD4, CD48, CD52, CD53, CD68, CD69, CD74, CD79A, CD80, CD83, CD84, CD86, CD96, CDC50B, CDCP1, CDH13, CDH19, CDH2, CDH23, CDH5, CDH8, CDKL5, CDO1, CEMIP, CEP126, CFL2, CHI3L1, CHIT1, CHMP4C, CHSY3, CKMT2, CKS2, CLEC10A, CLEC12A, CLEC2B, CLEC2D, CLEC4A, CLEC5A, CLEC7A, CLIC2, CLMN, CMIP, CMTM7, CNDP2, CNIH3, CNKSR3, CNN1, CNTN1, CNTN3, CNTN4, COBLL1, COL14A1, COL21A1, COL8A1, CORO1A, COTL1, COXFA4L3, CPA3, CPE, CPED1, CPM, CPNE4, CPVL, CR1, CREG1, CRIM1, CRISPLD1, CRYAB, CSF1, CSF1R, CSF2RA, CSF2RB, CSF3R, CSPG4, CSRP1, CSTB, CTNNAL1, CTPS1, CTSB, CTSC, CTSD, CTSH, CTSK, CTSL, CTSS, CXADR, CXCL10, CXCL16, CXCL2, CXCL8, CXCR4, CYBA, CYBB, CYP1B1, CYP27A1, CYP4X1, CYRIA, CYRIB, CYTH1, CYTH4, CYTIP, CYTL1, CYYR1, DAAM2, DAB2, DAPK1, DAPP1, DCC, DCN, DCSTAMP, DDIT4, DDX60L, DENND2D, DEPTOR, DHRS9, DLG3, DMD, DMXL2, DNAJB4, DNAJC5B, DOCK2, DOCK4, DOCK8, DOK2, DOP1B, DPP4, DRAM1, DSC2, DSEL, DSTN, DUSP10, DUSP19, DUSP26, DYNC1I1, DYSF, ECM2, EFHD2, EGFR, EGR2, ELAPOR2, ELN, EMCN, EMILIN2, EMP1, ENAH, ENPP1, EPB41L3, EPB41L5, EPSTI1, ERBB2, ERBB4, ETNK2, EVI2A, EVI2B, EXT1, F13A1, FABP4, FADS2, FAM180A, FAM20A, FAM78A, FAT3, FAXC, FBLN5, FBP1, FBXL2, FBXO32, FCER1G, FCGR2A, FCGR2B, FCGR2C, FCGRT, FCMR, FCRL5, FCRLA, FERMT2, FERMT3, FGD2, FGF1, FGF13, FGFR2, FGL2, FGR, FHL1, FHL5, FIBIN, FIGN, FILIP1, FILIP1L, FKBP15, FLI1, FLNC, FLVCR2, FMN1, FMNL1, FMOD, FOLR2, FOXP2, FPR2, FPR3, FREM1, FRK, FRZB, FTL, FUCA1, FXYD1, FYB1, FZD6, GALC, GALNT6, GAREM1, GAS2L3, GAS7, GATM, GBP4, GBP5, GCNT4, GEM, GIMAP1-GIMAP5, GIMAP2, GIMAP4, GIMAP6, GIMAP7, GIMAP8, GJA1, GK3, GKAP1, GLA, GLRB, GLRX, GLUL, GM2A, GMFG, GNA15, GNAI1, GNAL, GPAT3, GPD1L, GPLD1, GPR137B, GPR174, GPR183, GPR34, GPR63, GPR65, GPR84, GPRASP1, GPRC5A, GPRIN3, GREB1L, GREM1, GRIA1, GRIA2, GRIA3, GRK3, GRK5, GRN, GSAP, GSTM3, GULP1, GUSB, GZMB, GZMK, H1-5, H2BC14, H3C2, HACD1, HAPLN1, HAVCR2, HCAR3, HCK, HCLS1, HCST, HEPH, HEY2, HK2, HK3, HLA-DMA, HLA-DMB, HLA-DOB, HLF, HMCN1, HMOX1, HORMAD1, HOXA2, HPGD, HPGDS, HS3ST2, HSPA2, HSPA4L, HSPB6, HSPB7, HSPB8, HTRA4, IBSP, ICAM1, ID4, IDH1, IDO1, IFI27, IFI30, IFI44, IFI44L, IFI6, IFIT3, IFITM1, IGF1, IGF1R, IGK, IGSF6, IGSF9B, IKZF1, IKZF3, IL10RA, IL12RB2, IL13RA2, IL18, IL1B, IL1RN, IL2RG, IL31RA, IL4I1, IL6R, IL7R, INPP5A, INPP5D, IQGAP2, IRAG1, IRAG2, IRF1, IRF4, IRF8, ITGA10, ITGA4, ITGA6, ITGA7, ITGA8, ITGAL, ITGAM, ITGAX, ITGB1BP2, ITGB2, ITGB7, ITIH5, ITK, JAML, JCHAIN, JPH2, KANK1, KANK2, KANSL1L, KBTBD3, KCNA3, KCNA5, KCNAB1, KCNAB2, KCNJ3, KCNJ5, KCNK17, KCNMA1, KCNMB1, KEL, KIAA0930, KIAA1671, KLHL13, KLHL42, KLHL6, KLRG1, KMO, KYNU, LAIR1, LAP3, LAPTM5, LAX1, LBH, LCA5, LCP1, LCP2, LDB2, LDB3, LDOC1, LEF1, LGALS9, LGALS9C, LGI1, LGMN, LGR6, LHFPL2, LILRA6, LILRB1, LILRB2, LILRB3, LILRB4, LILRB5, LIMCH1, LIMK1, LIPA, LMCD1, LMNB1, LMO3, LMOD1, LOC102723407, LONRF2, LPAR1, LPL, LPP, LPXN, LRCH2, LRIG3, LRP6, LRRC1, LRRC25, LRRC8D, LRRN1, LSP1, LTBP4, LURAP1L, LXN, LY6E, LY86, LY96, LYN, LYVE1, LYZ, MAB21L2, MACC1, MACROH2A1, MAFB, MAN2B1, MANSC1, MAOB, MAP1B, MAP2, MAP3K20, MAPK13, MARCO, MARK1, MASP1, MBNL3, MCAM, MCOLN1, MCTP1, MCUB, ME2, MEIS1, METTL24, MFAP4, MFNG, MFSD1, MGARP, MGAT1, MGAT4A, MIB1, MICU3, MILR1, MIPOL1, MKI67, MKX, MMD, MME, MMP12, MMP16, MMP19, MMP7, MMP8, MMP9, MMRN1, MNDA, MOXD1, MPDU1, MPDZ, MPEG1, MPP1, MPP7, MPPED2, MRAP2, MRC1, MREG, MRGPRF, MS4A14, MS4A4A, MS4A6A, MS4A6E, MSR1, MSRB3, MTMR11, MTSS1, MTURN, MTUS2, MX2, MYBL1, MYC, MYCT1, MYEF2, MYH10, MYH11, MYL9, MYLIP, MYLK, MYO1F, MYO1G, MYO5A, MYOC, MYOCD, MYOM1, MYOZ1, MYOZ2, MZB1, NAALADL2, NABP1, NALCN, NAP1L2, NAP1L3, NBEAL1, NCALD, NCAPG, NCEH1, NCF2, NCF4, NCKAP1, NCKAP1L, NECTIN3, NEDD4, NEDD4L, NEGR1, NEO1, NET1, NETO2, NEXN, NFIA, NFIB, NFIX, NIBAN1, NIPSNAP3B, NLGN1, NLRC4, NLRP3, NOD2, NOSTRIN, NOX4, NPC1, NPC2, NPL, NPNT, NPR1, NPR3, NPY1R, NPY5R, NR1H3, NRIP3, NRK, NRP2, NRROS, NRXN3, NSUN7, NT5DC3, NTF3, NTRK3, NUP210, NXPH3, OAS1, OAS2, OAS3, OGN, OMD, OPN3, OR9A2, OSBPL3, OSR1, OTUD7B, OTULINL, OXCT1, P2RX7, PAK3, PALMD, PAM, PAQR5, PARD3, PARM1, PARP15, PARVG, PATJ, PAWR, PBX1, PCDH11Y, PCDH18, PCDH20, PCDH7, PCDH9, PCDHB10, PCDHB11, PCDHB12, PCDHB13, PCDHB14, PCDHB15, PCDHB16, PCDHB4, PCDHB5, PCDHB6, PCDHB9, PCSK6, PDCD1LG2, PDE1A, PDE5A, PDE7A, PDE8B, PDGFD, PDLIM3, PDZRN3, PDZRN4, PFN2, PGD, PGM5, PGR, PHGDH, PID1, PIK3AP1, PIK3CG, PIK3R5, PILRA, PIM2, PIP5K1B, PKD2, PLA2G15, PLA2G7, PLAC8, PLAU, PLAUR, PLBD1, PLCB2, PLCB4, PLCE1, PLCL1, PLD3, PLD5, PLEK, PLEKHB2, PLEKHH2, PLEKHO2, PLIN2, PLN, PLS3, PLSCR4, PLTP, PLXNC1, PLXND1, PM20D2, PMEPA1, PNP, POPDC1, PPARG, PPFIA2, PPIF, PPM1K, PPP1R12A, PPP1R14A, PPP1R3C, PPP1R9A, PPP2R2B, PPP2R3A, PRDM1, PRDM16, PRDM5, PRDM6, PRKAA2, PRKCB, PRKCD, PRKCH, PRKD1, PRKG1, PROM1, PROS1, PRSS35, PRUNE2, PSD4, PTGER2, PTGER3, PTGS1, PTN, PTPN21, PTPN22, PTPN3, PTPN6, PTPRC, PTPRD, PTPRE, PTPRJ, PXDC1, PYGM, PYGO1, RAB23, RAB39A, RAB42, RAB9B, RAC2, RAD51AP1, RALGPS2, RANBP3L, RAP2B, RARRES1, RASGEF1B, RASGRP3, RASL11B, RASL12, RASSF2, RASSF4, RASSF6, RASSF9, RAVER2, RBFOX2, RBM47, RBMS3, RBPMS, RCAN2, REEP1, RENBP, RERG, RERGL, RFTN2, RGCC, RGL1, RGN, RGS1, RGS5, RGS7BP, RHOH, RIMKLB, RIPOR2, RNASE1, RNASE2, RNASE6, RNASET2, RNF115, RNF125, RNF144B, RNF180, RNF213, ROR1, RPS6KA1, RPS6KA6, RRAD, RSAD2, RTL3, RUBCNL, RYR2, RYR3, S100A8, S100A9, SACS, SAMD4A, SAMD9L, SAMHD1, SAMSN1, SAT1, SBSPON, SCARA3, SCARB1, SCD, SCGB3A2, SCIMP, SCN3A, SCRG1, SCUBE3, SDK1, SDS, SECTM1, SEL1L3, SELENOP, SELPLG, SEMA3A, SEMA3D, SEMA4A, SEMA6A, SERPINF1, SFMBT2, SGCB, SGCD, SGCE, SGK1, SGPL1, SH3BGR, SH3BP2, SH3D19, SHC4, SHCBP1, SHROOM3, SHTN1, SIGLEC1, SIGLEC9, SIRPA, SIRPB2, SKAP2, SLA, SLAIN1, SLAMF6, SLAMF7, SLAMF8, SLC11A1, SLC14A1, SLC15A3, SLC16A10, SLC16A6, SLC16A7, SLC18B1, SLC1A3, SLC20A1, SLC20A2, SLC22A3, SLC24A3, SLC25A19, SLC25A4, SLC28A3, SLC29A3, SLC2A12, SLC2A3, SLC2A5, SLC31A2, SLC36A1, SLC37A2, SLC38A6, SLC39A11, SLC39A8, SLC43A3, SLC6A6, SLC7A7, SLC7A8, SLC9A9, SLCO2A1, SLCO2B1, SLMAP, SMAD9, SMAP2, SMARCA1, SMOC2, SMTN, SNCAIP, SNX10, SNX25, SOAT1, SORBS1, SP140, SPARCL1, SPEG, SPI1, SPP1, SSPN, ST14, ST3GAL5, ST6GAL2, ST8SIA4, STAB1, STAC, STEAP4, STK10, STK32A, STON1-GTF2A1L, STXBP2, SULT1C2, SUSD5, SV2A, SVIL, SYDE2, SYK, SYNC, SYNM, SYNPO2, SYTL3, TACC2, TAFA2, TAGAP, TASL, TBC1D2, TBL1X, TBX18, TBXAS1, TC2N, TCEA3, TCEAL2, TCIRG1, TCN2, TDO2, TES, TFEC, TFPI2, TFRC, TGFB2, TGFBI, THEMIS2, THRB, THSD7A, THSD7B, TIAM1, TIMD4, TINAGL1, TLCD4-RWDD3, TLR1, TLR2, TLR6, TLR8, TM4SF18, TM6SF1, TMEM156, TMEM176A, TMEM176B, TMEM237, TMEM47, TMEM51, TMEM71, TMEM86A, TMOD1, TNC, TNFAIP2, TNFAIP3, TNFRSF1B, TNFRSF21, TNFRSF9, TNFSF10, TNFSF13B, TNFSF15, TNFSF8, TNS1, TOM1L1, TOP2A, TPH1, TPM2, TPP1, TRAF3IP3, TREM1, TREM2, TRIM36, TRPC1, TRPC4, TRPV2, TSPAN12, TSPAN14, TSPAN15, TSPAN2, TSPAN33, TSPAN8, TSTD1, TTLL7, TTYH3, TWSG1, TXK, TYROBP, UBASH3B, UCP2, UNC13C, UNC5C, VAMP8, VAT1L, VAV1, VAV3, VCL, VGLL3, VIPR2, VNN1, VNN2, VSIG4, VWF, WARS1, WDFY4, WEE1, XAF1, YAP1, ZBED8, ZBTB16, ZDBF2, ZEB1, ZFYVE9, ZNF267, ZNF385A, ZNF385D, ZNF483, ZNF507, ZNF676, ZNF704, ZNF711

Column: Table_7.DOCX-0-Gene
Caption: 0.0125, and 15 genes were selected to calculate the risk score (Figures 8A,B and **Supplementary Table S7**)  Coefficients of lasso regression  Click here for additional data file
Genes (12): AIF1, ALOX5, AMPD3, BTK, C3AR1, C5AR1, CCR1, CTSB, FPR3, IQGAP2, RASGRP3, SLAMF8
